Paper: PMC6069689
Source: Rummagene, which extracts columns of genes from supplementary tables. Genes are given as human symbols even where the study used another organism, and not in the table's order.

Column: 12859_2018_2183_MOESM4_ESM.xlsx-ALL_CANCERS-INBIA
Caption: and C2, with some exceptions that show small amounts of PPI in C3, and C**4**  Methods and cancers consensus PPI networks for INBIA and PERA. (XLSX 15.4 kb)
Genes (32): ACACA, AKT1S1, CCNB1, CDKN1B, CHEK2, EGFR, EIF4E, EIF4G1, ERBB2, FASN, GSK3A, MAP2K1, MAPK1, MAPK14, MTOR, NDRG1, NFKB1, PDCD4, PRKAA1, RB1, RICTOR, RPS6, RPS6KA1, RPS6KB1, SHC1, SRC, STAT3, SYK, TSC2, XRCC5, YAP1, YBX1

Column: 12859_2018_2183_MOESM4_ESM.xlsx-ALL_CANCERS-Unnamed_1
Caption: and C2, with some exceptions that show small amounts of PPI in C3, and C**4**  Methods and cancers consensus PPI networks for INBIA and PERA. (XLSX 15.4 kb)
Genes (26): ACACA, AKT1, BAD, BRAF, CAV1, EGFR, EIF4EBP1, ERBB2, GSK3A, MAP2K1, MAPK1, MAPK14, MYH11, NDRG1, NFKB1, PDCD4, PRKAA1, RAF1, RB1, RICTOR, RPS6, RPS6KB1, SQSTM1, SRC, TP53BP1, YWHAZ

Column: 12859_2018_2183_MOESM4_ESM.xlsx-ALL_CANCERS-PERA
Caption: and C2, with some exceptions that show small amounts of PPI in C3, and C**4**  Methods and cancers consensus PPI networks for INBIA and PERA. (XLSX 15.4 kb)
Genes (9): EIF4G1, ERBB2, GSK3A, MAP2K1, PRRT2, RICTOR, SHC1, TSC2, YBX1

Column: 12859_2018_2183_MOESM4_ESM.xlsx-ALL_CANCERS-Unnamed_4
Caption: and C2, with some exceptions that show small amounts of PPI in C3, and C**4**  Methods and cancers consensus PPI networks for INBIA and PERA. (XLSX 15.4 kb)
Genes (8): AKT1, BRAF, EGFR, GSK3A, MAPK1, RICTOR, RPS6, RPS6KA1

Column: 12859_2018_2183_MOESM6_ESM.xlsx-MDS_CI_ranks-Unnamed_0
Caption: PERA but the differences in this case has a weak statistical significance (p-value = 0.0**6**)  Minimum dominating set and corresponding collective influence measure as computed within each cancer’s best method network for INBIA and PERA. (XLSX 49 kb)
Genes (138): ACVRL1, AKT1, AKT1S1, ANXA1, ANXA7, AR, ARAF, ARID1A, ASNS, ATM, BAD, BAK1, BAP1, BAX, BCL2, BCL2L1, BCL2L11, BECN1, BID, BIRC2, BRAF, BRCA2, CASP7, CAV1, CCNB1, CCND1, CCNE1, CCNE2, CDH2, CDH3, CDK1, CDKN1A, CDKN1B, CHEK1, CHEK2, COL6A1, COPS5, CTNNB1, DIRAS3, DVL3, EEF2, EEF2K, EGFR, EIF4E, EIF4EBP1, EIF4G1, ERBB2, ERBB3, ERRFI1, ESR1, ETS1, FASN, FN1, FOXM1, FOXO3, G6PD, GAB2, GATA3, GSK3A, HSPA1A, IRS1, ITGA2, JUN, KDR, KIT, LCK, MAPK1, MAPK8, MAPK9, MET, MRE11, MS4A1, MSH2, MSH6, MTOR, MYH11, MYH9, NDRG1, NF2, NFKB1, NOTCH1, NRAS, NRG1, PARK7, PCNA, PDCD4, PDK1, PEA15, PECAM1, PGR, PIK3CA, PIK3R1, PRDX1, PREX1, PRKAA1, PRKCA, PRKCD, PTEN, PXN, RAB11A, RAB25, RAD50, RAD51, RB1, RBM15, RICTOR, RPS6, RPS6KA1, RPS6KB1, RPTOR, SCD, SMAD1, SMAD3, SMAD4, SQSTM1, SRC, SRSF1, STAT3, STAT5A, STK11, STMN1, SYK, TFRC, TGM2, TIGAR, TP53, TSC1, TSC2, TUBA1B, VHL, WWTR1, XBP1, XRCC1, XRCC5, YBX1, YWHAB, YWHAE, YWHAZ

Column: 12859_2018_2183_MOESM6_ESM.xlsx-MDS_CI_ranks-PERA
Genes (117): ACACA, ACVRL1, AKT1, AKT1S1, ANXA1, AR, ARID1A, ATM, BAD, BAK1, BAX, BCL2, BCL2L1, BCL2L11, BID, BRAF, BRCA2, CASP7, CAV1, CCNB1, CCND1, CCNE1, CCNE2, CDH1, CDH2, CDH3, CDK1, CDKN1A, CHEK1, CHEK2, COL6A1, CTNNB1, DVL3, EEF2, EEF2K, EIF4E, EIF4EBP1, EIF4G1, ERBB2, ESR1, ETS1, FN1, FOXM1, FOXO3, G6PD, GAB2, GAPDH, GATA3, HSPA1A, IRS1, ITGA2, JUN, KDR, KIT, LCK, MAPK1, MAPK14, MAPK8, MAPK9, MET, MRE11, MTOR, MYC, MYH11, NFKB1, NOTCH1, NRAS, NRG1, PCNA, PDCD4, PEA15, PECAM1, PGR, PIK3CA, PIK3R1, PRDX1, PRKAA1, PRKCA, PRKCD, PRRT2, PTEN, PXN, RAD51, RAF1, RB1, RPS6, RPS6KA1, RPS6KB1, RPTOR, SERPINE1, SHC1, SMAD1, SMAD3, SMAD4, SQSTM1, SRC, SRSF1, STAT3, STAT5A, STK11, SYK, TFRC, TP53, TP53BP1, TSC1, TSC2, TUBA1B, VHL, WWTR1, XBP1, XRCC1, XRCC5, YAP1, YBX1, YWHAB, YWHAE, YWHAZ

Column: 12859_2018_2183_MOESM2_ESM.xlsx-PERA_cleaned-AKT1
Caption: Proteins were converted with official gene symbols achieving 790 unique interactions (See Additional file **2**)  PERA PPI gold standard network created from Pathway Commons v2. (XLSX 19 kb)
Genes (97): ACVRL1, AKT1, AKT1S1, AR, ARID1A, ATM, BAD, BAX, BCL2, BCL2L1, BCL2L11, BID, BIRC2, BRAF, BRCA2, CAV1, CCNB1, CCND1, CCNE1, CCNE2, CDH1, CDH2, CDK1, CDKN1A, CDKN1B, CHEK1, CHEK2, COL6A1, CTNNB1, DVL3, EGFR, EIF4EBP1, EIF4G1, ERBB2, ERBB3, ESR1, ETS1, FN1, FOXM1, FOXO3, GAB2, GATA3, GSK3A, IRS1, JUN, KDR, KIT, LCK, MAP2K1, MAPK1, MAPK14, MAPK8, MAPK9, MET, MRE11, MTOR, MYC, MYH11, NOTCH1, NRAS, NRG1, PCNA, PIK3CA, PIK3R1, PRKAA1, PRKCA, PRKCD, PRRT2, PXN, RAD50, RAF1, RICTOR, RPS6, RPS6KA1, RPS6KB1, RPTOR, SHC1, SMAD1, SMAD3, SMAD4, SRC, SRSF1, STAT3, STAT5A, STK11, SYK, TP53, TP53BP1, TSC1, TSC2, TUBA1B, WWTR1, XBP1, YAP1, YWHAB, YWHAE, YWHAZ

Column: 12859_2018_2183_MOESM2_ESM.xlsx-PERA_cleaned-FOXO3
Caption: Proteins were converted with official gene symbols achieving 790 unique interactions (See Additional file **2**)  PERA PPI gold standard network created from Pathway Commons v2. (XLSX 19 kb)
Genes (120): ACACA, AKT1, AKT1S1, ANXA1, AR, ARID1A, BAD, BAK1, BAX, BCL2, BCL2L1, BCL2L11, BID, BRAF, BRCA2, CASP7, CAV1, CCNB1, CCND1, CCNE1, CCNE2, CDH1, CDH2, CDH3, CDK1, CDKN1A, CDKN1B, CHEK1, CHEK2, COL6A1, CTNNB1, DVL3, EEF2, EEF2K, EGFR, EIF4E, EIF4EBP1, EIF4G1, ERBB2, ERBB3, ESR1, ETS1, FN1, FOXM1, FOXO3, G6PD, GAB2, GAPDH, GATA3, GSK3A, HSPA1A, IRS1, ITGA2, JUN, KDR, KIT, LCK, MAP2K1, MAPK1, MAPK14, MAPK8, MAPK9, MET, MRE11, MTOR, MYC, NFKB1, NRAS, NRG1, PCNA, PDCD4, PEA15, PECAM1, PGR, PIK3CA, PIK3R1, PRDX1, PRKAA1, PRKCA, PRKCD, PRRT2, PTEN, PXN, RAD50, RAD51, RAF1, RB1, RICTOR, RPS6, RPS6KA1, RPS6KB1, RPTOR, SERPINE1, SHC1, SMAD1, SMAD3, SMAD4, SQSTM1, SRC, STAT3, STAT5A, STK11, STMN1, SYK, TFRC, TP53, TP53BP1, TSC1, TSC2, TUBA1B, VHL, WWTR1, XBP1, XRCC1, XRCC5, YAP1, YBX1, YWHAB, YWHAE, YWHAZ

Column: 12859_2018_2183_MOESM5_ESM.xlsx-TCPA_OncoPanel_Overlap-AKT1
Caption: 4 nodes in all the 16 INBIA and PERA tissue-specific networks. The algorithm found 9**5**  Genes present in OncoPanel that overlap with TCPA, INBIA consensus network and INBIA cancer-specific best PPI networks. (XLSX 18.3 kb)
Genes (48): AR, ARAF, ARID1A, ATM, BAP1, BCL2, BCL2L1, BRAF, BRCA2, CCND1, CCNE1, CDH1, CDK1, CDKN1A, CDKN1B, CHEK2, CTNNB1, EGFR, ERBB2, ERBB3, ESR1, GATA3, KDR, KIT, MAP2K1, MAPK1, MET, MSH2, MSH6, MTOR, MYC, NF2, NOTCH1, NRAS, PIK3CA, PIK3R1, PTEN, RAF1, RB1, SMAD4, SRC, STAT3, STK11, SYK, TP53, TSC1, TSC2, VHL

Column: 12859_2018_2183_MOESM5_ESM.xlsx-INBIACore_Oncopanel_Overlap-CHEK2
Genes (14): AKT1, BRAF, CDKN1B, EGFR, ERBB2, MAP2K1, MAPK1, MTOR, RAF1, RB1, SRC, STAT3, SYK, TSC2
